Paper: PMC12422213
Source: Rummagene, which extracts columns of genes from supplementary tables. Genes are given as human symbols even where the study used another organism, and not in the table's order.

Column: fcaf298.nxml-Table_2-Gene; fcaf298_supplementary_data.pdf-1-Gene
Genes (13): VPS53, EXOSC3, SEPSECS, EXOSC1, EXOSC8, VRK1, EXOSC9, TSEN2, SLC25A46, TSEN15, TSEN34, PCLO, TSEN54

Column: fcaf298.nxml-Table_3-Gene
Genes (24): TSEN15, CLP1, EXOSC3, TSEN54, SLC25A46, VPS51, TOE1, TBC1D23, EXOSC9, EXOSC1, CHMP1A, RARS2, COASY, SEPSECS, TSEN2, AMPD2, VPS53, PCLO, CDC40, MINPP1, TSEN34, PPIL1, EXOSC8, VRK1

Column: fcaf298_supplementary_data.pdf-14-Gene
Genes (11): CDC40, CHMP1A, PPIL1, TBC1D23, RARS2, AMPD2, COASY, VPS51, MINPP1, TOE1, CLP1
